Source: Rummagene, which extracts columns of genes from supplementary tables. Genes are given as human symbols even where the study used another organism, and not in the table's order.

Genes (8): LIMCH1, FMN1, TRPV2, LSAMP, NPTXR, IL32, BAALC, DACT1
Column: SCT3-8-925.nxml--Gene_symbol
Caption: (Table 2). The 10 genes with greatest upregulation and downregulation are presented in Table **3**  Fold change (FC) values for the Top differentially expressed genes in RNA sequencing analysis between paired irradiated and nonirradiated mesenchymal stromal cellsDACT1LIMCH1FMN1NPTXRTRPV2IL32BAALCLSAMP

Paper: PMC6708065
